Paper: PMC12322249
Gene lists read by software from the paper's tables and supplementary files (Rummagene). Names were converted to human gene symbols, whatever the organism studied; row order is not kept.

Column: 41467_2025_62430_MOESM1_ESM.pdf-0-Gene
Genes (63): CUZD1 HNRNPA1 ACADS FANCD2 C16orf46 GPATCH2L AACS GYS1 ETAA1 ADD3 GRAMD4 CPOX GPR183 PLAAT5 ACOT6 AKAP9 GEMIN6 BOD1L1 FITM2 HNRNPDL HDHD5 ACSL1 FAM171B CLPTM1 CNTLN BTBD6 FZD4 HORMAD1 SACK1F FANCD2OS COQ8A SIMC1 ACACA DGKA HK2 AGBL4 GPAM FGFR1OP2 FASN RESF1 DNAJC10 CCL25 GCM1 CIDEC TASL ALDOC ABCA8 EHD1 DGAT1 DGAT2 FAH ATF5 APOB FGFRL1 ABCA3 DDX46 BCAP31 C1orf226 AIFM2 DRD3 GNA11 GCC2 FAS

Column: 41467_2025_62430_MOESM1_ESM.pdf-1-HSP90AB2P
Genes (69): PEX5 PDXK SLU7 POLDIP2 TESK1 SLC25A15 RNASEH2B KLHL13 P2RX7 PRRT4 RAB1B RGS18 PARP4 LDB3 TAF1D MRPL28 TALDO1 SDCCAG8 IGFN1 SYNDIG1 PHTF2 ME1 OGDH SAE1 TBC1D5 NPM1 RABGAP1L PNISR PNPLA3 LPXN OVOL1 MLF2 PSMD8 MID1IP1 SLC5A6 PPP1R14A POLR3H IFI16 PARP3 PLXDC2 OR1F1 RNF126 TF RHOA REL TCEAL2 TIMM50 KLHDC8B IL7R QDPR RERG SREBF1 PIBF1 PLEKHH1 SGK2 NQO2 RESP18 POR SLC25A1 LETM1 MRPS21 OR4D9 HTR1E TECR PARP8 TBXA2R LCE6A RCN1 PCCB

Column: 41467_2025_62430_MOESM1_ESM.pdf-2-TLK1
Genes (12): TTC38 TMPRSS5 ZNF556 ZNF845 URB2 TUBB2A ZFP90 ZNF737 WIZ TUBB8 TUBA8 TMTC1

Column: 41467_2025_62430_MOESM1_ESM.pdf-15-Top_Upstream_Regulators_1
Genes (5): LEP LEPR BSCL2 NOS2 IL4R

Column: 41467_2025_62430_MOESM1_ESM.pdf-19-Top_10_Up_and_Down-regulated_Genes
Genes (16): GNAL DTNA RGS1 CYP2E1 SPP1 PCK1 POPDC2 CCL3L3 CPA3 UCP1 THRSP HPGDS MYH15 CFD ADRB3 TIMP4

Column: 41467_2025_62430_MOESM1_ESM.pdf-19-Top_10_Up_and_Down-regulated_Genes_1
Genes (16): TIMP4 HEPHL1 THRSP OLFM2 ACSM3 OR4Q3 CFD ADRB3 UCP1 APCDD1 GNAL FGF9 CYP2E1 IL1RN ADGRG2 KRT79

Column: 41467_2025_62430_MOESM1_ESM.pdf-22-Human_genes
Genes (15): ACO1 CIDEA OLFM2 IRS1 ACACA FASN ADIPOQ COL4A1 ECI1 PPIA THRSP ACLY PPARG FABP5 LPL

Column: 41467_2025_62430_MOESM1_ESM.pdf-57-Unnamed_1; 41467_2025_62430_MOESM1_ESM.pdf-57-Unnamed_6
Genes (12): OLFM2 ACLY FABP5 HMGCS1 ACO1 PPARG PLIN4 LPL ACSL1 DBI SLC27A1 ADIPOQ

Column: 41467_2025_62430_MOESM1_ESM.pdf-57-Unnamed_3; 41467_2025_62430_MOESM1_ESM.pdf-57-Unnamed_8
Genes (12): DBI CS PLIN4 HMGCS1 ACLY ACSL1 LPL SLC27A1 ACO1 OLFM2 FABP5 PPARG

Column: 41467_2025_62430_MOESM1_ESM.pdf-58-Unnamed_0
Genes (33): CTNNB1 HADHA ACADS COL4A1 HMGCS1 ACO1 ECHS1 ADIPOQ ITGA1 FABP5 ACSL1 PPARG SLC27A1 LAMC1 FLNB FLNC TLN2 ACAT1 COL6A1 LPL IDH1 PDHA1 ECI1 VCL OLFM2 ACLY PLIN4 GCDH PDGFRA IDH2 DBI CS FN1

Column: 41467_2025_62430_MOESM1_ESM.pdf-58-Unnamed_1
Genes (32): CTNNB1 PDHA1 PDGFRA GCDH CS FLNC SLC27A1 ECHS1 PLIN4 HADHA FABP5 COL4A1 LPL ITGA1 ACAT1 DBI OLFM2 IDH1 ACADS IDH2 LAMC1 ACSL1 VCL COL6A1 FN1 HMGCS1 ACO1 ECI1 TLN2 FLNB ACLY PPARG

Column: 41467_2025_62430_MOESM1_ESM.pdf-58-Unnamed_3; 41467_2025_62430_MOESM4_ESM.xlsx-Fig_S9e-f-Figure_S9e; 41467_2025_62430_MOESM4_ESM.xlsx-Fig_S9e-f-Unnamed_11
Genes (34): ADIPOQ HADHA PDHA1 ACSL1 ECI1 ACADS FN1 LPL DBI SLC27A1 LAMC1 CS ACLY PDGFRA PLIN4 COL6A1 CTNNB1 ITGA1 FABP5 ACADL HMGCS1 TLN2 FLNB ACAT1 ECHS1 OLFM2 ACO1 PPARG FLNC GCDH IDH1 VCL COL4A1 IDH2

Column: 41467_2025_62430_MOESM1_ESM.pdf-58-Unnamed_4
Genes (33): ACLY ACADS FLNB ECI1 LAMC1 ITGA1 FABP5 VCL TLN2 ACO1 ACSL1 COL6A1 IDH1 PPARG ACADL OLFM2 DBI LPL SLC27A1 FN1 ACAT1 CTNNB1 IDH2 PLIN4 GCDH PDHA1 ECHS1 FLNC COL4A1 HADHA PDGFRA CS HMGCS1

Column: 41467_2025_62430_MOESM4_ESM.xlsx-Fig_2l-Unnamed_1
Genes (162): NCOR1 CBFB MED1 JUN POU5F1 JUNB KLF9 CREBBP FOSL2 SMAD4 NANOG MRE11 RCOR1 CTCFL EP300 BCL6 CDK9 ZBTB7A KLF1 LMNB1 KLF4 ZEB1 BATF SMARCA4 BRD4 MED12 YY1 RNF2 ZNF384 TAF3 GTF2I SP4 SRF BRD7 TFAP2C ZNF143 EWSR1 NFE2 SNAI2 CDK8 SMAD1 FOSL1 MYB GTF3C2 E2F4 RUNX3 PAX5 RYBP ARNT ESR2 CEBPA JMJD6 NFYA MAFK SP1 POU2F1 USF1 RBBP5 EBF1 FLI1 GATA2 WDR5 MYOD1 NR2F2 ZNF263 TAF1 KDM5B NFE2L2 E2F1 HDAC1 AHR BHLHE40 THAP11 PPARG SPI1 SUZ12 BMI1 MAZ SMARCB1 JUND FOXM1 NFIC POU2F2 CREB1 TCF21 EGR1 KAT5 ERG SPIB CEBPB ELF1 TFAP2A ARID3A CTCF RUNX1 SMARCC1 KLF5 RAD21 HDAC2 USF2 BACH2 GABPA BCL3 PHF8 GATA1 DDX5 NR2C2 BACH1 RUNX1T1 ATF3 SIX5 ESR1 ZNF83 TCF7L2 OTX2 UBTF SIN3A TBL1X MYC TCF12 TP63 FOXA2 E2F6 KDM4C POLR2A MAX LMO2 SUMO2 CTBP2 RUNX2 FOS MXI1 RELA BRD2 CBX3 NOTCH1 HIF1A RB1 HCFC1 ATF2 MITF OLFM2 IRF1 MYH11 NFYB ETS1 SMC1A SMC3 REST STAT1 TRIM28 SOX2 BCL11A FOXA1 STAG1 KDM4A FOXP1 TAL1 TCF3 NKX2-1 TP53 EGLN2

Column: 41467_2025_62430_MOESM4_ESM.xlsx-Fig_2l-Unnamed_4
Genes (106): SIN3A E2F6 OLFM1 SMARCC1 ERG EWSR1 RAD21 JMJD6 DDX5 NR3C1 GATA2 POLR2A FOXP1 RUNX1 KDM4C RUNX2 AR MAZ HDAC2 BRD4 FOXA1 GATA3 STAG1 TAL1 MAX POU5F1 EP300 TFAP2C YY1 HCFC1 IRF1 FOXA2 MYOD1 ARNT ARID3A TFAP2A EPOP SAP30 ETS1 TCF4 TBP ZNF263 BRCA1 SPIB CTCFL KLF4 HIF1A RBBP5 RNF2 SP1 GABPA MYC RYBP NR2F2 TAF1 JUND ASCL1 STAT1 MXI1 PPARGC1A CTCF RELA GATA1 ZNF143 REST BMI1 ASCL2 KDM5B NANOG FOXH1 SPI1 SRF WDR5 SMARCB1 SMC3 LMNB1 TEAD4 MED1 EGR1 BCL3 E2F1 SMC1A BACH1 SP4 TCF12 E2F4 ETV1 GRHL2 NFIC STAT5A ESR1 OTX2 GTF2I EZH2 TRIM28 NRF1 GATA6 PBX1 HNF4A ELF1 KLF5 FLI1 ZEB1 SUZ12 FOXM1 KDM4A

Column: 41467_2025_62430_MOESM4_ESM.xlsx-Fig_2l-Unnamed_7
Genes (51): SIN3A SPIB REST KDM5B TFAP2C POU5F1 DUX4 TEAD4 TBL1X OLFM3 WDR5 CTCF MAFK KLF9 FOXA1 HIF1A NKX2-1 ZBTB7A EP300 JUND OTX2 DDX5 FOXP1 YY1 SP1 NANOG KDM4A RAD21 ELF1 TAF1 LMNB1 CBFB RUNX1T1 MAFF POLR2A SRF TP53 SMC3 TAL1 CEBPA SMARCA4 MYC FLI1 FOXA2 MAX SMAD1 SPI1 TRIM28 HDAC2 TCF12 CTBP2

Column: 41467_2025_62430_MOESM4_ESM.xlsx-Fig_2l-Unnamed_10
Genes (15): HDAC1 OLFM4 JUND FOS MAFK EP300 FOXA2 FOXA1 AR ESR1 RUNX1 SPI1 LMNB1 TFAP2C KDM5B
